Paper: PMC8316271
Source: Rummagene, which extracts columns of genes from supplementary tables. Genes are given as human symbols even where the study used another organism, and not in the table's order.

Column: v1.xml-Table_2-Unnamed_0
Genes (11): EGF, THRB, PRG2, APOE, PROZ, CFB, MASP2, HBB, APOA1, SCN2A, GAS6
